Paper: PMC6194131
Source: Rummagene, which extracts columns of genes from supplementary tables. Genes are given as human symbols even where the study used another organism, and not in the table's order.

Column: 41598_2018_33696_MOESM4_ESM.xlsx-Sheet1-MicroRNA_induction_by_copy_number_gain_is_associated_with_poor_outcome_in_squamous_cell_carcinoma_of_the_lung
Caption: target mRNAs were downregulated in both PC10 and ACC-LC-73 cells (Fig. 4a, Supplementary Table **S3**)  Supplementary Table S3
Genes (35): EFNA2, SPATA13, SORCS2, ICAM4, IL22RA2, SHROOM3, LRRC10B, HOXB9, L1TD1, CLEC1A, PLEKHA6, FGF10, ABHD16B, KLF7, RET, ZNF728, ATXN1, SOD3, IL10RA, TENT5C, UNC5B, SLC2A5, FIGN, SLC25A29, PLPP3, CCDC149, OTOR, TPD52L3, DEPP1, ETFBKMT, METTL27, RASD1, KLHDC1, PF4, MYO1D

Column: 41598_2018_33696_MOESM8_ESM.xlsx-Sheet1-MicroRNA_induction_by_copy_number_gain_is_associated_with_poor_outcome_in_squamous_cell_carcinoma_of_the_lung; 41598_2018_33696_MOESM8_ESM.xlsx-Sheet1-Unnamed_2
Caption: correlated with the expression levels of the three miRNAs (P-value < 0.05; Supplementary Table **S7**)  Supplementary Table S7
Genes (481): MRPS16, EHMT2, OXCT1, TIMM10, MRPS18A, TIPIN, SBNO1, NDUFS3, SF3B5, SAC3D1, HMBS, CLP1, POLR3H, TGIF2, CDC6, SOD1, ZNHIT3, ERI3, MCM5, KNOP1, CHEK1, SART3, GPN3, XPO5, STXBP5L, POLDIP2, PRC1, KLHDC3, UCHL1, SLC27A5, RANBP1, KIF18B, TOMM22, MRPS23, PAICS, NAT10, NABP2, RNF41, ASRGL1, DPY30, SYCE2, PRDX6, ILF2, DLGAP5, NEIL3, MRTO4, MCM6, TMA16, PRAME, IDI2, PCBP1, RAN, AUNIP, TUBA1B, TOP2A, TWNK, C8orf82, MCM2, DPF2, TFB2M, PSMB1, BEND3, MRPS18B, MAZ, CYC1, SSRP1, HNRNPR, RBM4, MZT2A, KNSTRN, ACVR2B, RND2, NUCLEOLIN, CDC25A, PARS2, EPRS1, PAAF1, IMP4, PRIM1, NIPSNAP1, EIF5B, CCT7, ACAT2, CCHCR1, MRPL11, GLRX5, MCTS2, RUVBL1, ADRA2B, NLK, WDR74, EXO1, PRKAG1, TRAIP, BIRC5, HMGB2, CHAF1A, SPC25, ADSL, TPGS2, TRIP13, KDF1, SNU13, FANCD2, ATXN10, HNRNPD, MTX1, SF3A1, CCT5, RBM15B, TIMELESS, ERAL1, RUVBL2, RCC1, EFTUD2, MED9, AURKA, AFG2A, MCIDAS, PSMB3, NDC80, NCAPG, AGO1, TUBB, THUMPD3, MOCS3, CCNB2, MMAB, TAF6L, ZC3H4, CCT3, MED20, PDCD2L, KDM1A, NDC1, CPSF7, MYL6B, PYCR3, RIOK1, RPL23A, AHCY, ENOPH1, SNRPC, C8orf33, MRPL16, KIF11, WDR18, HMGA1, UBL7, BZW2, SCAP, USP28, SPC24, CDCA2, SOCS7, BUB1, TYMS, BYSL, CHCHD5, OSBP, HYLS1, FIP1L1, DBF4B, CTPS1, ATP5MC1, FARSA, RNF26, CLNS1A, DHX8, MYBL2, DARS2, NOL10, MEN1, NKRF, HDHD5, HNRNPC, MCM10, GEMIN6, SRSF3, H2AC14, CSE1L, TLCD1, AGBL5, SAMM50, RACGAP1, CDCA5, PARP1, SNRPE, EIF2B1, MRPL2, PSMD1, RITA1, RRP15, TRAF4, TTK, H2AZ1, HBS1L, RFC3, TMEM69, ABCE1, ATXN7L3B, RBM14, SYDE2, XRCC6, RAD21, PAIP1, WDR62, ZRANB3, BUB1B, BRIX1, REPS1, THAP7, THAP9, MDC1, RBM12, NEUROG2, ZNF696, KIF2C, KIF20A, CENPF, EXOSC4, PPP2R5D, INTS5, PUF60, LRP5, SLC25A17, CDC45, ATP5PF, KIFC1, TXN2, PDRG1, ZC3H10, CDCA8, MTMR12, SKP2, LDHB, FKBPL, SUV39H2, WDR12, ZW10, SLC25A11, CENPO, MTRFR, POLR2G, GTSF1, GANAB, PLK1, PDCL3, POLR1C, ZSWIM1, DDX49, SNRPD1, NCOA5, TIMM13, MLST8, PCLAF, CENPA, MTA2, NUDT3, MPI, CCDC51, STIL, CENPU, ZWINT, ASF1B, NFS1, SNF8, POFUT1, THNSL1, NCAPD3, POC1A, ARMC6, MRPL14, ZBTB3, KBTBD7, PEBP1, DHX30, ELAC2, HJURP, BLTP2, SMUG1, SNRNP25, NMT1, RPAP3, MEA1, CLN6, PATZ1, ARHGAP19, UQCRFS1, ZNF74, UBE2C, FRAT2, CCNF, FOXRED2, CBFA2T2, NLE1, THOC5, TUBG1, CTNNA2, MORC2, ALKBH2, YBX1, PRPF19, ATP5MC2, FEN1, TIMM8B, REXO5, RNASEH2A, WSCD2, VMA12, MIS18A, GCAT, URB2, HIRA, XYLB, SNAP47, CENPH, KAT7, EIF3D, ZBTB35, H2AC16, PIMREG, POLR3K, VPS25, DDX28, KIF18A, COPG2, UBA2, RAD51, MCAT, RAD54L, DDX10, NARS2, GSS, PSMC3, MSH2, UQCRC1, TMEM216, GSTCD, PA2G4, CSTF1, RAE1, ACLY, ANP32A, PPM1G, TPX2, DDB1, DRG1, MRPL10, CCNA2, POLDIP3, ORC1, MTCH2, USP39, TMEM97, POLR3B, TOE1, LIG3, CKS1B, UBE2T, GCDH, AIRIM, MRPS30, MCM3, MRPL40, SF1, TKFC, CAD, MDH1, MPHOSPH10, DNMBP, GOT1, INCENP, TTC27, STIP1, HSD17B10, EIF2S2, RPL19, HADH, POLA2, MAD2L1, LSM4, PRMT6, PTRH2, IPO9, HNRNPU, PGAP2, GABRQ, DNAJC14, COQ8A, SLC25A1, ZC3HC1, COA7, NKIRAS2, CENPL, PRR3, MRPL49, PLRG1, COPS4, KIF22, NUP155, HROB, ELOVL5, SFPQ, TESMIN, PHB1, COA4, STEEP1, AP2B1, HNRNPA1, DSN1, CLPB, URI1, GMCL1, SGO1, SNAPC5, IARS2, OPRK1, DCTPP1, NUSAP1, UNG, DSCC1, CDC20, NTPCR, PRIM2, MND1, CMBL, PEX5, PPM1H, PSPC1, SPAG5, MYCL, ZBTB9, BANF1, OIP5, SMARCD2, RIOX1, SNUPN, ELP6, COL19A1, SMPD4, SMIM45, POLR1A, SORD, NPRL3, HEATR1, APEX1, PCCB, TATDN1, TOMM20, POLR2D, COX8A, PSMC5, POU3F2, CDK1, PPIL1, MYG1, MRPL45, BRAP, UBTF, CPSF3, NDUFB9, MDP1, NUP133, FTSJ3, CIT, PELP1, GPRC5B, NPM3, NEK2, DDN, CSTF3, TOM1L1, PAK1IP1, RFC2, DHRS13, SF3B2, SPRYD4, CENPM, KIF23, RBMX

Column: 41598_2018_33696_MOESM10_ESM.xlsx-296_324_3928_TF-MicroRNA_induction_by_copy_number_gain_is_associated_with_poor_outcome_in_squamous_cell_carcinoma_of_the_lung
Caption: transcription factors were predicted to be upstream regulators of the 506 genes (Supplementary Table **S9**)  Supplementary Table S9
Genes (17): CREB1, ZEB1, STAT1, YY1, GATA1, PAX4, PPARG, ELK1, TP53, ATF6, HMX1, REPIN1, PAX5, ARNT, NR6A1, PAX3, MYB
